Gene lists read by software from the paper's tables and supplementary files (Rummagene). Names were converted to human gene symbols, whatever the organism studied; row order is not kept.

Genes (9): AQP1 AQP8 AQP9 AQP4 AQP3 AQP6 AQP7 AQP2 AQP5
Column: ijms-17-01213.nxml--AQP_Isoform
Caption: species. Expression and localization of aquaporin isoforms in the digestive system are summarized in **Table 2**  Gut distribution of AQPs in different animal species (n.d. = not determined; + presence)AQP1MouseBuffaloPigSheepBirds (Passer domesticus)AQP2AQP3AQP4Guinea pigAQP5ChickenAQP6AQP7AQP8AQP9

Paper: PMC5000611
